Paper: PMC4236689 (part 1 of 4)
Source: Rummagene, which extracts columns of genes from supplementary tables. Genes are given as human symbols even where the study used another organism, and not in the table's order.

Column: s12918-014-0093-3-S1.xlsx-Sheet1-Topic1
Caption: loss and maximum likelihood approach in a space of the number of topics between **1**  Additional file 1: Table S1Top 300 genes that represent each topic  Click here for file
Genes (264): AASS, ABCC4, ABHD17C, ACOT2, ACSL4, ACTA1, ACTN1, ADK, ADRM1, AGAP1, AKAP13, ALCAM, ALDH18A1, ALDH1L2, ALOXE3, AMACR, AMPD1, ANKRD1, ANKRD37, ANO6, ANXA3, APOC4, ARHGAP24, ARHGEF2, ARL15, BAAT, BCAT2, BLMH, CA2, CABLES1, CADPS2, CAPG, CAV1, CCN2, CCNYL1, CDH17, CDH2, CDK17, CDKN1A, CFH, CGNL1, CGREF1, CHAC1, CIB2, CITED2, CLASP1, CLASP2, CLDN2, CNKSR3, COBL, COL4A5, CRELD2, CRIM1, CROT, CRP, CTH, CXCL5, CYP2E1, DAAM1, DAPK1, DEPDC7, DHRS3, DIXDC1, DOCK1, DOCK7, DPYSL2, DSG2, DUSP1, DUSP16, DYM, DYSF, EAF1, ECT2, EGLN3, ENPP3, EPRS1, ERCC1, ERGIC1, ERRFI1, ETS1, EVA1A, EXOC6B, F5, FABP1, FAM111A, FAM25A, FAR1, FARP1, FAT1, FBXO32, FCHSD2, FHL2, FILIP1L, FLNB, FLRT3, FNDC3B, FOXA2, FRK, FRMD6, G0S2, GADD45B, GBE1, GBP4, GDF15, GFER, GLDC, GNA14, GNAI1, GNMT, GOLT1B, GPHN, GPM6A, GPT2, GRB14, GTSE1, HAMP, HELLS, HERC3, HERPUD1, HEXIM1, HHEX, HMGCR, HSD17B4, HSPA1B, ID3, IDH2, IFIT3, IL6, ITGA1, ITPR1, KIN, KLHL21, KLHL24, KLHL42, LAMC1, LIMS2, LTBP1, MAB21L3, MAFF, MAGI3, MAN1A1, MAN2A1, MAOB, MAP2K3, MAP3K1, MAPKAP1, MBNL2, MBOAT1, MFSD6, MMP12, MMP3, MNAT1, MTA3, MYO5B, MYOF, NEDD4, NEDD9, NFIB, NFKB1, NNT, NPAS2, NRIP1, ONECUT1, OTC, OTUD1, PALM2AKAP2, PALMD, PANK1, PARD3, PARP1, PAWR, PCDH18, PDE3B, PDLIM5, PDRG1, PELO, PER2, PEX12, PHGDH, PHLDA2, PHOSPHO2, PKDCC, PLA2R1, PLCE1, PLN, PLPP3, POGLUT3, POLG2, POLR2A, POLR2D, PPP1R3C, PRKCZ, PRKD3, PROCR, PSAT1, PTPRZ1, PXMP2, PYCR1, RAB38, RAI1, RALGPS2, RAMAC, RAPGEF2, RAPGEF5, RASSF1, RASSF3, RBM47, RCAN2, RELN, RGS4, RIN3, RRAS2, RREB1, RSRC1, RUNX1, SACK1H, SELENBP1, SEMA3C, SERPINA11, SERPINB9, SERPINE1, SERTAD1, SH2D4A, SH3D19, SLC10A1, SLC19A2, SLC25A13, SLC40A1, SLC4A11, SLC4A4, SLC7A1, SLC7A11, SMC2, SND1, SORBS2, SOX4, ST3GAL6, STAG1, STARD13, STBD1, STK3, SULT1C3, SULT1E1, SVIL, TAGLN, TBC1D14, TBL1X, TM4SF4, TMBIM1, TMEM222, TMEM43, TPP2, TREX1, TRIO, TSPAN7, TUT4, VLDLR, VMA12, VPS13B, WWC1, YEATS2, ZBTB20, ZFHX3, ZFP36

Column: s12918-014-0093-3-S1.xlsx-Sheet1-Topic2
Caption: loss and maximum likelihood approach in a space of the number of topics between **1**  Additional file 1: Table S1Top 300 genes that represent each topic  Click here for file
Genes (269): A3GALT2, AASS, ABCA4, ACTA1, ACTN1, ADM, ADORA2B, AGRN, AHNAK, ALDH4A1, AMDHD2, AMPD3, ANGPTL4, ANKRD1, ANXA3, ANXA4, AOX1, ATP11B, B3GALNT1, BASP1, BDH1, BDH2, BEX3, BHLHE40, BHMT2, BLOC1S1, C8A, CALCB, CALD1, CAV1, CAV2, CAVIN3, CBS, CCL2, CCL20, CCL7, CCN2, CCNYL1, CD276, CD69, CD9, CDH1, CDH17, CFH, CH25H, CHMP4C, CLDN2, CMTM3, COL18A1, COL4A5, COX6A2, CPS1, CPT1A, CR1L, CRCT1, CRYAB, CXCL10, CXCL14, CXCL16, CXCL2, CXCL5, CYP1A1, CYP2E1, DAO, DBN1, DCLRE1A, DCN, DDAH1, DIXDC1, DNAH1, DPYSL2, DUOX2, DUSP5, DUSP9, DYSF, EBPL, ECHDC2, EGLN3, EIF4E3, ENPP3, ESAM, ETS1, F3, F5, FAABTP, FABP1, FABP7, FADS1, FAM25A, FAM89A, FHL2, FILIP1L, FLNA, FLNB, FLOT2, FLRT3, FMO3, FN1, FST, G0S2, GADD45B, GALK1, GAS2, GCNT3, GLDC, GLUD1, GNA14, GOLT1B, GPM6A, GPRC5A, GPX2, GRB14, GSTA5, GSTM2, GSTM3, GYPC, GYS2, H1-0, H2BC9, HAL, HAO1, HAVCR1, HEXB, HMOX1, HPN, HSDL2, HSPA1B, HSPB1, HTRA1, IDH2, IGFBP3, IL33, IL33R, JUP, KCTD15, KIF23, KLHL24, LAMB3, LAMC2, LCP1, LIMS2, LMCD1, LOXL2, LSR, LTBP1, MAB21L3, MANBA, MAOB, MAP3K1, MAPK3, MARCKSL1, MAT1A, MCCC2, MCRIP1, MGARP, MGST2, MMP12, MMP9, MSN, MTCH2, MTMR10, MVP, MYADM, MYH10, MYOF, NDRG1, NECTIN3, NEDD4, NIPAL2, NIPSNAP1, NNT, NOCT, NR1D1, OSGIN1, PAH, PALMD, PAM, PCSK9, PDK1, PDLIM1, PDLIM2, PDRG1, PFKL, PFKP, PGM1, PHLDA1, PIGP, PLA1A, PLA2R1, PLAAT3, PLAT, PLBD2, PLPP2, PLSCR1, PLSCR2, POPDC2, PPIC, PRELID2, PRKAR1B, PSCA, PSPC1, PTGFRN, PYGL, QPRT, RAB32, RELN, RGS4, RHOC, RIOK3, RNASEH2B, RRAS, RUNX1, S100A6, SELENBP1, SEMA4A, SERINC2, SERPINB9, SERPINE1, SFXN3, SH3BGR, SLC16A3, SLC22A8, SLC25A24, SLC25A4, SLC26A1, SLC39A8, SLC4A4, SLC66A3, SLCO3A1, SLFN13, SMARCE1, SNX11, SORBS2, SOX4, SPINT2, SRD5A1, SRXN1, STEAP4, SULT1A1, TAGLN, TAGLN2, TEAD2, TGM1, TGM2, TM4SF4, TMCC3, TMEM106A, TMEM14A, TMEM176B, TMT1B, TNFAIP2, TPBG, TSPAN13, TSPAN3, TSPAN7, TTC39A, UBD, UBE2G2, UBE2O, UFM1, UGP2, UPP1, USP38, VIL1, VLDLR, VWA1, WDR1, WHR1, ZDHHC7

Column: s12918-014-0093-3-S1.xlsx-Sheet1-Topic3
Caption: loss and maximum likelihood approach in a space of the number of topics between **1**  Additional file 1: Table S1Top 300 genes that represent each topic  Click here for file
Genes (266): ABLIM3, ACTA1, ADAM10, ADM, ADORA2B, ADRM1, AFF4, AHCTF1, AJUBA, AKAP17A, AKT2, AKTIP, ALOXE3, AMPD3, ANKRD10, ANKRD37, ANKRD49, ARFGEF2, ARHGAP22, ARHGEF5, ATG5, AZI2, B3GALNT1, B4GALNT1, BACH1, BAZ1A, BCAT1, BHLHE40, BHMT2, BID, BNIP2, BPNT2, CAMTA1, CBLB, CCL20, CD68, CDH16, CDR2, CIZ1, CLCN7, CLIP2, CLK2, CNPPD1, CNTF, CRYAB, CXCR4, CYB561, CYP1A1, DACT2, DAPK1, DCLRE1A, DDX20, DENND5A, DGKA, DHX38, DLG1, DNAJC13, DNAJC5, DNASE2B, DST, DUOX2, DUSP9, DYRK1A, EIF4G3, EML4, EPC2, EPS15, ERO1A, ESM1, EXOC5, FABP1, FABP4, FABP7, FASTKD3, FCGR2B, FEM1C, FHIP2A, FKBP5, FLCN, FOXA3, GABARAPL1, GADD45B, GCA, GDF15, GET1, GMFB, GOPC, GPN2, GPS2, GRK5, GSK3B, HAUS1, HCFC2, HCN2, HIPK3, HMGCS2, HNRNPUL1, HOMER3, HOOK3, HPS6, IFFO2, IFNAR1, IFT57, IFT74, IL1R2, IL6, IL6R, ILF2, ING2, INO80, IP6K2, IRAK2, JAK2, KAT2A, KATNA1, KDM3A, KDM6B, KIF5B, LAMB3, LEMD2, LIN54, LTO1, MAFF, MAPKAPK5, MBNL3, MCRIP1, MDM4, MED15, MEX3D, MMD, MMP3, MORC3, MPZL1, MRTFA, MSN, MTF1, MTMR10, MYCBP2, MYH9, MYSM1, N4BP1, NDRG1, NFATC4, NFKB2, NFKBIZ, NIBAN1, NKIRAS2, NR1H2, NR2C1, NSD2, NUP133, ODF2, OPN3, OSGIN2, OXSR1, PAFAH1B3, PARD6B, PAXIP1, PCK1, PCYT1A, PDGFA, PDRG1, PER2, PFKFB3, PFKL, PFKP, PHLDA1, PI4KB, PIEZO1, PIK3C3, PKN1, PLA2G12A, PLA2R1, PLEKHH1, PPL, PPM1A, PRDM4, PRKAA1, PTRH1, PXK, RAB33B, RGS2, RHBDD1, RLF, RNF111, RNF6, RNPC3, RORA, RRP7A, SAMD8, SCAF1, SDCBP2, SENP2, SENP6, SERPINE1, SESTD1, SGMS1, SGPL1, SIAH2, SIGLEC5, SLC10A3, SLC15A4, SLC16A6, SLC19A2, SLC20A1, SLC2A1, SLC48A1, SLC4A2, SLC7A11, SMAD4, SMG5, SMOX, SMYD5, SNIP1, SNRNP48, SNX7, SRXN1, ST3GAL5, ST7, STK10, STK11IP, STRBP, STX2, STX3, SYT8, TAF5, TAOK1, TDRD3, TECPR1, TEX10, TGM1, THNSL1, TIPARP, TLE1, TMEM140, TNFRSF21, TNPO1, TOLLIP, TP53INP1, TPR, TRIM35, TUT7, UBE2O, UBR4, UBTF, UBXN8, USP28, VKORC1L1, VPS4A, VWA1, WBP4, WEE1, WHR1, WSB1, WWP1, XAB2, XYLB, YTHDC1, ZFAND2A, ZFAND2B, ZFC3H1, ZFHX3, ZFP36, ZFYVE26, ZMYM1, ZNF318

Column: s12918-014-0093-3-S1.xlsx-Sheet1-Topic4
Caption: loss and maximum likelihood approach in a space of the number of topics between **1**  Additional file 1: Table S1Top 300 genes that represent each topic  Click here for file
Genes (257): ABCD3, ACADSB, ACOT2, ADAR, ADORA2B, AGRN, AKR1C3, AKR1D1, AKR7A3, ANGPTL4, ANP32A, APOA2, ARHGAP8, ASNS, ATAD1, BCL3, BST2, C1R, C2, C4B, C4BPB, C5, C6, CA2, CASP12, CASP3, CASP4, CASP7, CCL2, CCL3, CCL4, CD40, CD47, CEBPB, CHPT1, CITED2, CLEC4F, CMPK2, CMTR1, CNP, COL4A5, COMT, CRELD2, CRYL1, CTH, CXCL1, CXCL10, CXCL11, CXCL13, CXCL16, CXCL9, CYP1A2, CYP26A1, CYP2E1, DAP, DBNL, DCLRE1A, DCN, DDIT3, DECR1, DHX58, DSC2, DTX3L, ECI1, EEF1B2, ENPP4, FAABTP, FABP7, FAM111A, FAS, FCGR3A, FGR, FOXA2, G6PD, GADD45B, GADD45G, GBP2, GBP4, GCLM, GDA, GOT1, GRN, GSAP, GSDMD, GSTA5, GSTK1, GSTM5, GSTP1, H4C2, HAMP, HELZ2, HERPUD1, HMOX1, HNRNPC, HNRNPL, HSD17B2, HSP90B1, HSPA1B, HSPH1, ICAM1, IFI27, IFI35, IFI44, IFIH1, IFIT1, IFIT2, IFIT3, IFITM3, IL10RB, IL18BP, IL1B, INPP1, IRF1, IRF7, IRF9, IRGM, ISG15, ISG20, ISYNA1, JUNB, KLF10, LACTB2, LGALS3BP, LGALS9, LRP10, LTB, LY6E, MAD2L1BP, MAP3K12, MAPK6, MB21D2, ME1, MGP, MGST2, MITD1, MOCOS, MPEG1, MRPS34, MX1, MX2, MZT2B, NAGS, NAMPT, NDUFAF1, NECTIN2, NEURL3, NFKB1, NFKB2, NFKBIA, NFKBIZ, NMI, NQO1, NR1D1, NUAK2, NXT2, OAF, OASL, OGFR, OSGIN1, P2RY2, PARP12, PARP14, PARP9, PCTP, PDE4B, PDIA4, PHGDH, PIR, PLAAT3, PLAC8, PLEK, PNP, PNPT1, PNRC1, POPDC2, PPFIBP2, PSAT1, PSMB10, PSMB8, PSMB9, PSMF1, PTGR1, PXYLP1, QPRT, RAB38, RABGGTB, RARRES1, RBM47, RCAN2, RCL1, RELN, RHOB, RIGI, RIN2, RIN3, RIPK2, RND1, RNF114, RNF19A, RNF213, RSAD2, RTP3, RTP4, S100A6, SDF2L1, SEL1L, SEMA4A, SERPINA6, SHISA5, SLC28A2, SLC38A2, SLC6A6, SLFN12, SORBS2, SP110, SP140, SQOR, SRRM2, SRSF5, STAT1, STAT2, STAT3, STEAP4, STIM2, TAGLN, TAP1, TAP2, TAPBP, TCP11L2, TENT5A, TFRC, THRSP, TIFA, TMBIM4, TMEM123, TMEM140, TMT1B, TNFAIP2, TOR3A, TRAFD1, TREX1, TRIM25, TRIM26, TRIM5, TRIM6, TUT7, UBA7, UBD, UBE2L6, UPP1, USP18, USP25, VCAM1, WSB1, XDH, ZBTB20, ZFYVE26

Column: s12918-014-0093-3-S1.xlsx-Sheet1-Topic5
Caption: loss and maximum likelihood approach in a space of the number of topics between **1**  Additional file 1: Table S1Top 300 genes that represent each topic  Click here for file
Genes (270): ADM, AGRN, AK3, AKAP17A, AKIRIN2, AKR1B1, ANGPTL4, ANXA3, ARHGAP24, ATF2, ATF3, ATP6V1B2, AVPR1A, BAAT, BAZ1A, BBS7, BCAT2, BCL3, BCO1, BRD2, CASP8, CCDC117, CCDC125, CCL2, CCL20, CCL3, CCL7, CCND1, CCNL1, CCNYL1, CDC42EP2, CDC42EP5, CDKN1A, CDR2, CHKA, CIDEC, CILK1, CISH, CLDN2, CLIC1, CLK1, CLK3, CNTF, COQ10B, CPEB2, CPOX, CPTP, CRCT1, CRY1, CRYAB, CSRNP1, CTDP1, CXCL16, CXCL3, CYP1A1, CYP26B1, DDIT3, DENND3, DHODH, DIXDC1, DNAJB9, DUSP1, DUSP5, DYRK1A, EGLN3, EIF1, ELP2, EPHA2, EVA1A, FAM107B, FAM89A, FBXO34, FECH, FEM1B, FGF21, FILIP1L, FLCN, FNIP2, FOSL1, FOXA2, FST, GABARAPL1, GADD45A, GADD45B, GADD45G, GCC2, GCLC, GDF15, GEMIN4, GFPT2, GLCCI1, GNA14, GNL3, GYPC, HAL, HAMP, HBP1, HDHD3, HEBP2, HELLS, HIF1A, HJV, HMOX1, HNRNPDL, HSPA1B, HSPB8, ID3, IER2, IFNAR1, IGFBP1, IL1B, IL6R, IRGM, IRS2, ITPKC, JCHAIN, KCTD11, KCTD6, KLF5, KLF6, KLF9, KLHL21, KRCC1, LATS2, LIMS2, MAB21L3, MAFF, MAFK, MAGI3, MAL2, MAP3K1, MET, METTL18, MGAT1, MMACHC, MMP14, MMP19, MNT, MRPL50, MRPS17, MTA3, MYADM, NAGS, NAT1, NBR1, NDEL1, NECTIN2, NEDD9, NEURL3, NFIL3, NFKB2, NOSTRIN, NPAS2, NR1H3, NSMCE3, NUP205, NUPR1, OGA, ONECUT1, PANK1, PARP14, PARP9, PCDH18, PCK1, PCTP, PDK4, PELO, PHF13, PHLDA1, PIM3, PIP4P1, PKDCC, PLPP3, PLSCR3, POGLUT1, POLG2, POLR3G, POMK, PPIL3, PPP1R15A, PTER, PVR, PXDC1, RAB30, RANBP6, RAPGEF4, RARS2, RASSF1, RASSF6, RB1CC1, RBM14, RBM38, RETREG1, RFX5, RGS4, RHPN2, RIPK3, RLIM, RPP25, RRAGC, RSAD2, RTN4RL1, RTP3, RTP4, RYBP, S100A6, S1PR2, SDCBP2, SEC16B, SELENBP1, SERPINB9, SERPINE1, SERTAD1, SETD6, SHMT1, SIAH2, SIRPA, SLC20A1, SLC25A24, SLC25A25, SLC25A29, SLC31A2, SLC38A2, SLC40A1, SLC5A3, SLC7A11, SNX18, SOX4, SPART, SPRYD4, SRXN1, STK10, STK17B, TAT, TCEAL8, TCP11L2, TGM1, THNSL1, THTPA, TIPARP, TLE1, TMEM106A, TMEM140, TMEM177, TMEM69, TMLHE, TNFAIP2, TOLLIP, TP53INP1, TPBG, TRIM5, TRIM6, TSC22D3, TSPO, TUBA4A, TUBB2A, UAP1, UBAP1, UBN1, UPP1, VEGFA, WDR11, WEE1, WSB1, XIAP, YARS2, YPEL5, ZBTB10, ZFAND2A, ZFP36

Column: s12918-014-0093-3-S1.xlsx-Sheet1-Topic6
Caption: loss and maximum likelihood approach in a space of the number of topics between **1**  Additional file 1: Table S1Top 300 genes that represent each topic  Click here for file
Genes (275): ACKR3, ADM, ADORA2B, AHNAK, AJUBA, AKR7A3, AMOTL2, ANGPTL4, ANKRD37, ARID5A, ATF3, B3GALNT1, B4GALT5, BASP1, BAZ1A, BCAR1, BCL6, BHLHE40, BHMT2, BIRC3, BPTF, BTG2, CALCB, CBLB, CCDC117, CCDC125, CCL2, CCL20, CCL3, CCL4, CCL7, CCN2, CCNG2, CCNL1, CCNYL1, CDC42EP2, CDO1, CDR2, CH25H, CHAC1, CIDEC, CITED2, CLK1, CNKSR3, CRK, CSRNP1, CXCL1, CXCL10, CXCL2, CYP1A1, CYP26A1, CYP26B1, DACT2, DDIT3, DDIT4, DIXDC1, DOCK6, DUOX2, DUSP1, DUSP10, DUSP5, DUSP6, EFNA1, EGLN3, EGR2, EIF1, EIF2AK1, EIF4EBP2, ETNK1, EVA1A, F3, FADS3, FAM110A, FAM76B, FAM89A, FBXO32, FGF21, FHL2, FKBP5, FLRT3, FOSL1, FOXA2, FOXA3, FST, G0S2, GADD45A, GADD45B, GADD45G, GCNT2, GDF15, GEM, GLCCI1, GNPNAT1, GPATCH4, GPRC5A, GREM2, GYPC, H1-0, HDGF, HIPK2, HMGCS2, HMOX1, HPS6, ICAM1, ID2, IDI1, IER2, IER3, IFIT2, IGFBP1, IL1A, IL1B, IL6, IL6R, ING3, INHBB, IRF1, IRS2, ITPKC, JUN, JUNB, KCNJ8, KCTD11, KLF11, KLF13, KLF6, KLF9, LARP1, LIMS2, LMCD1, LUC7L3, MAB21L3, MAFF, MAP3K1, MAP3K6, MAP3K8, MAPK14, MARS2, MDM2, MEPCE, MICALL2, MMD, MNT, MPZL2, MSN, MXD1, MYADM, MYC, NAB2, NEDD9, NEURL3, NFIL3, NFKBIA, NFKBIZ, NOCT, NOL9, NR1D1, NSMF, OTUD1, PALMD, PARD6B, PCK1, PCSK9, PDE4B, PDK2, PER2, PHF13, PHF23, PHLDA1, PIK3R1, PLEKHF1, PLK2, PNRC1, POLR1G, POPDC2, PPAT, PPCS, PPFIBP2, PPL, PPP1R10, PPP1R15A, PPP1R3B, PPP1R3C, PPRC1, PVR, PXDC1, PXN, RBM12, RBM12B, RBM25, RCAN1, RGN, RGS4, RHOB, RIN2, RIPK2, RND1, RND3, RNF103, RORA, RPUSD2, RREB1, RUNX1, S100A6, SACK1H, SCAF4, SEMA3C, SERPINE1, SERTAD1, SF1, SFPQ, SFXN1, SGK1, SH3BP5L, SLC16A3, SLC20A1, SLC25A24, SLC25A25, SLC25A29, SLC2A1, SLC30A1, SLC38A2, SLC7A11, SOX4, SRXN1, STARD13, STBD1, STEAP4, SULT1B1, SULT1C3, SULT1E1, TAF5, TAT, TCP11L2, TGM1, TIFA, TIPARP, TMCC1, TMCC3, TMEM41B, TNFAIP2, TNK2, TOB2, TPRN, TRAK2, TRIB1, TRIB3, TRIM25, TRIM32, TRMT61A, TSC22D3, TSKU, TTPAL, TUBA4A, TXNIP, TXNRD1, UBC, UBE2G2, UBIAD1, UGCG, URGCP, USPL1, VEGFA, VHL, WASL, WSB1, YTHDF2, ZBTB1, ZBTB11, ZC3H12A, ZDHHC7, ZFAND2A, ZFC3H1, ZFP36, ZFP36L1

Column: s12918-014-0093-3-S1.xlsx-Sheet1-Topic7
Caption: loss and maximum likelihood approach in a space of the number of topics between **1**  Additional file 1: Table S1Top 300 genes that represent each topic  Click here for file
Genes (271): ABCC4, ABCG2, ACD, ACTA1, ADAM10, ADM, AGO2, AGRN, AHNAK, ANKRD10, ANKRD37, ANKS1A, APAF1, ARHGAP22, ARHGEF5, ARID5B, ATP11B, AVPR1A, AZI2, B3GALNT1, BASP1, BBS7, BHLHE40, BMP2, BNIP2, BPNT2, BRMS1L, CALCB, CAMTA1, CASP8, CCDC125, CCDC93, CCL2, CCL20, CCL3, CCL7, CCND1, CCNG2, CCNYL1, CCSER2, CD44, CDC42EP2, CDK17, CEP120, CH25H, CHAC1, CLIP2, CNKSR3, CNOT6, CNPY4, CNTF, CPNE3, CTNNAL1, CTTNBP2NL, CXCL2, CXCR4, CYP1A1, DACT2, DGKA, DISP1, DLG1, DNAJC24, DUOX2, DUSP9, EEA1, EEF1AKMT2, EFCAB7, EFR3A, EIF4G3, ETAA1, F3, FAM25A, FARP1, FBRSL1, FBXO25, FBXO32, FCHSD2, FGF21, FHL2, FILIP1L, FLRT3, FRMD6, FST, GBP4, GDF15, GNA14, GPM6A, GPR137B, GPRC5A, GPS2, GRK6, GSK3B, GSTM3, GZF1, HAVCR1, HDDC2, HEATR5A, HIVEP1, HMG20A, HOOK3, HPS6, HSPA4L, HSPB1, ID2, ID3, IFFO2, IFNAR1, IFT74, IL1B, IL33, IL33R, ILF2, IP6K2, IQGAP1, IRAK2, IRF6, JAK2, KAT2A, KCTD3, KLC1, KLF5, LAMB3, LAMC2, LEO1, LMCD1, MAML1, MAP4K5, MBOAT1, MCM4, MCM6, MED23, MEX3D, MMP3, MMP9, MORC3, MSN, MTHFD2L, MTMR11, MYD88, MYO6, MYOF, MYSM1, N4BP1, NCDN, NFATC4, NFKB2, NIBAN1, NIN, NIPA2, NME7, NSD2, NSRP1, NUP133, ONECUT1, OSBPL2, OXSR1, PANK2, PARD6B, PBX3, PCDH18, PCYT1A, PDLIM5, PDPK1, PFKP, PGGT1B, PHF20, PHF21A, PHLDA1, PIEZO1, PIK3C2A, PLA2R1, PLEKHM1, POMK, PPIL1, PPP2R1B, PRPF38B, PRPF40A, PSCA, PTPRZ1, PTRH1, PXK, RAB32, RAB3GAP2, RAD18, RAI14, RASA1, RGS2, RGS4, RHBDD1, RIPK2, RIPK3, RLF, RNF145, RNF41, RNPC3, RPAP2, RUFY1, RUNX1, S1PR2, SBNO2, SEMA3C, SERINC5, SERPINB9, SERPINE1, SESTD1, SGMS1, SH3BGR, SH3BP5, SH3BP5L, SHQ1, SIAH2, SIGLEC5, SIRAL1, SLC16A3, SLC25A24, SLC31A2, SLC39A10, SLC5A3, SLC66A3, SLC6A6, SLC7A11, SLC7A5, SMG5, SNAP23, SNRNP40, SNRNP48, SNRPD1, SNX19, SOCS5, SOS2, SOX4, SREK1IP1, ST7, STARD13, STK11IP, STRIP1, STX6, SYNCRIP, SYT8, TAGLN, TBC1D9, TDP2, TECPR1, TGM1, THNSL1, TLE1, TMEM106A, TMEM43, TNFRSF21, TNPO1, TOGARAM1, TPBG, TPP2, TPR, TRAK2, TRIM35, TSPAN3, UBE2D1, UBXN8, USP54, VOPP1, VPS4A, WBP4, WDR44, WFS1, XAB2, YTHDF3, ZC3H12A, ZFC3H1, ZFHX3, ZNF461

Column: s12918-014-0093-3-S1.xlsx-Sheet1-Topic8
Caption: loss and maximum likelihood approach in a space of the number of topics between **1**  Additional file 1: Table S1Top 300 genes that represent each topic  Click here for file
Genes (271): ACTA1, ADM, AGMO, AGRN, AGXT2, AKR1D1, AKR7A3, ALDH1A1, ALDH4A1, ALDH6A1, ALDOB, AMPD3, AOX1, AP1AR, APOB, APOC2, AQP8, ARG1, ARHGAP22, ARHGAP24, ARHGEF2, ARL8B, ATF3, ATP6AP2, ATP6V0B, ATP6V1B2, ATP6V1C1, ATP6V1F, B4GALT1, BAAT, BBOX1, BCAT1, BCO1, BDH1, BHLHE40, BHMT2, BRI3, C1QA, C1QB, C1QC, C4BPA, C4BPB, C5, C8A, CASP4, CBS, CCL20, CCND1, CCNE2, CD68, CDO1, CDT1, CFH, CH25H, CLCN7, CNP, CNPPD1, COBL, COMMD6, COQ8A, CPEB2, CPNE3, CPS1, CRCT1, CTSC, CXCL10, CXCL11, CXCL9, CYP1A1, CYP51A1, DCBLD2, DDIT3, DECR1, DENND5A, DGAT2, DHRS1, DHRS3, DNAJC12, DNASE2B, DOCK1, DPP7, DSCC1, ECI1, ECT2, ENPP2, ENTPD5, EPHX1, F5, FABP2, FABP7, FAH, FAM111A, FAM25A, FAM89A, FAR1, FBP1, FDFT1, FECH, FGF1, FLCN, FMO1, FMO3, G0S2, GAMT, GAS2, GBP2, GCAT, GCGR, GCLC, GCLM, GCNT2, GDA, GJB1, GJB2, GLDC, GLUD1, GNA14, GPD1, GPM6A, GPNMB, GPRC5A, GRN, GSTA5, GSTK1, GSTM1, GSTM2, GSTM3, GTPBP2, GYS2, HAO1, HAO2, HELLS, HHEX, HJV, HMGCS1, HMGCS2, HSPB8, IDI1, IGFBP1, IL1B, IRAK3, IRF1, ISG15, KLF4, KLKB1, KYNU, LACTB, LAMB3, LAMC2, LAMTOR3, LCAT, LGALS2, LGALS3, LIMS2, LSS, LTB, LY6E, MAGEE1, MAOB, MAPK6, MBL2, MBOAT1, MCM3, MCM6, MME, MMP12, MMP13, MMP3, MSMO1, MTTP, MVD, MX2, NABP1, NAGK, NAGS, NDRG1, NT5E, ONECUT1, OTC, P2RY2, PAH, PALMD, PARP9, PCSK9, PECR, PELO, PFKFB3, PFKP, PHYH, PIR, PKDCC, PLA2R1, PLCXD2, PLPP3, PNPLA7, PPP1R15A, PSCA, PSMB10, PTGR1, PTRH1, PVR, PXDC1, QPRT, RAB30, RAB38, RALA, RAPGEF4, RCAN1, RHOQ, RHPN2, RIGI, RIOK3, RPP25, RRAGC, RRAGD, RSAD2, RTP4, RUFY1, SC5D, SCD, SDCBP2, SEC16B, SELENBP1, SELENOP, SERPINA10, SERPINA7, SERPINB9, SERPINE1, SERPINF2, SLC10A1, SLC20A1, SLC22A7, SLC4A4, SLC67A1, SLC6A8, SMC2, SOX4, SPTLC2, SQLE, SQSTM1, SRD5A1, ST3GAL6, STARD10, STEAP4, STK10, STX3, SULT1A1, SULT1B1, TAGLN, TBCC, TCP11L2, TDO2, TECPR1, TIPARP, TM4SF4, TMEM106A, TMEM140, TMEM176A, TMEM176B, TMT1B, TOLLIP, TOM1, TSPAN13, TSPAN7, UAP1L1, UBD, UGT2B15, VIL1, XDH, YAE1, ZFAND2A

Column: s12918-014-0093-3-S1.xlsx-Sheet1-Topic9
Caption: loss and maximum likelihood approach in a space of the number of topics between **1**  Additional file 1: Table S1Top 300 genes that represent each topic  Click here for file
Genes (260): AADAC, ABCG2, ACO1, ACOT2, ACTA1, ACTN1, ADHFE1, ADORA2B, AFM, AGT, AHNAK, AK3, AKR7A3, ALDH1L2, ALDH9A1, ALDOB, AMPD3, AMY1A, ANKRD1, ANXA1, ANXA3, APCS, APOA2, APOA5, APOC1, APOC2, APOC4, APOM, ARG1, ARHGAP24, ASAH1, ASGR2, ASL, ATF3, AZGP1, BASP1, BCAT2, BEX3, BTG2, C8G, CASP12, CAV1, CCL2, CCL20, CCL7, CCND1, CCNL1, CD24, CD276, CD44, CDH17, CDO1, CDR2, CETN2, CHI3L1, CHMP4C, CIDEA, CISH, CLSTN1, CMTM3, COL4A5, COX6A2, CRELD2, CRP, CRYAB, CTH, CTSC, CXCL10, CXCL11, CXCL16, CXCL2, CXCL3, CXCL5, CXCL9, CXCR4, CYP1A2, CYP2E1, DAB2, DBN1, DCN, DDIT3, DHRS3, DHRS7, DMGDH, DPT, DUOX2, DUSP5, DYSF, ECT2, ENPP3, EPCAM, FABP1, FABP4, FADS1, FADS3, FAM111A, FAM25A, FBP1, FILIP1L, FLNA, FOSL1, FOXA3, FST, FTCD, GADD45B, GEMIN8, GGCX, GHR, GJB2, GNA14, GNAI1, GNMT, GPM6A, GPNMB, GPX2, GSDMD, GSTA5, GSTK1, GSTM3, GSTP1, HAL, HAMP, HAO2, HAVCR1, HEBP2, HEXA, HEXB, HMGCS2, HMOX1, HSD17B13, HSD17B2, HSD17B4, HSPA1B, ID1, ID3, IDI1, IER2, IFIT1, IFIT3, IGFBP3, IL1RN, IL33R, IL6R, ISG15, KHK, KLKB1, LAMC2, LCAT, LECT2, LIMS2, LMCD1, LYVE1, MAFF, MAOB, MAP2K3, MARCKSL1, MMP12, MMP13, MMP3, MRPL23, MYADM, MYL12B, MYOF, NECTIN2, NFKBIZ, NNT, ONECUT1, OTC, PCDH18, PCK1, PCTP, PDIA4, PDK4, PKLR, PLA2R1, PLAAT3, PLEK2, PLG, PON1, PON3, PPIC, PPP1R14A, PRKCZ, PRNP, PRODH2, PSCA, PVR, PWWP3B, PXMP2, PYCR1, QDPR, RAB3D, RBP4, RCAN2, RDH10, RETREG1, RGN, RIDA, RRAS2, RSAD2, RTP3, S100A4, S100A6, S1PR1, SCD, SDCBP2, SELENBP1, SEMA3C, SERINC2, SERPINA11, SERPINA6, SERPINA7, SERPINB6, SERPINB9, SERPIND1, SERPINH1, SERTAD1, SFXN3, SH3BGR, SHMT1, SLC10A1, SLC16A6, SLC22A1, SLC25A24, SLC25A4, SLC27A2, SLC27A5, SLC6A13, SLCO1B3, SMC2, SMOX, SNX7, SOX4, SPINK1, SRXN1, ST3GAL4, SULT1C3, SULT1E1, SYTL1, TAGLN, TCEAL9, TDO2, TEAD2, TENT5A, THRSP, TIMP1, TIPARP, TM4SF4, TMBIM1, TMEM98, TSPAN13, TSPAN3, TSPO, UBD, UBE2C, USP18, VIL1, VIM, ZFAND2A, ZFP36

Column: s12918-014-0093-3-S1.xlsx-Sheet1-Topic10
Caption: loss and maximum likelihood approach in a space of the number of topics between **1**  Additional file 1: Table S1Top 300 genes that represent each topic  Click here for file
Genes (280): ABCE1, ACLY, ACOT2, AIMP2, ALG12, ALYREF, ANKRD37, AP3M1, AQP8, ARCN1, ARF4, ARL1, ARL2BP, ARMCX3, ASNS, ASNSD1, ATF4, ATP2A2, ATP6V0A2, AZIN1, BET1, BET1L, BHLHA15, BOP1, BTBD17, CAD, CALR, CALU, CANX, CCDC47, CDH1, CDK2AP2, CGREF1, CHCHD6, CHID1, CILK1, CISD3, CKS1B, CLCN3, CLPTM1L, COPA, COPB1, COPG1, COQ10B, COX18, CPTP, CREB3, CRELD2, CSRP2, CTPS1, CYB5B, CYP1A2, DAD1, DAPK3, DDIT3, DDOST, DDX39A, DDX49, DDX50, DERL1, DHDDS, DHX40, DNAJB11, DNAJB9, DNAJC3, DPAGT1, DUSP11, EBNA1BP2, EDEM1, EDEM2, EIF1AD, EIF2AK3, EIF3B, EIF3C, EIF3D, EIPR1, ELOF1, EPRS1, ERLEC1, ERP29, ERP44, FAM111A, FAM3C, FARSB, FEN1, FGF21, FKBP11, FUNDC2, G6PD, GMPPA, GMPPB, GNL2, GNPNAT1, GOLT1B, GORASP2, GOSR2, HARS1, HDLBP, HERPUD1, HERPUD2, HINT2, HSD17B2, HSP90B1, HSPA13, HSPA5, HSPH1, HYOU1, IARS1, ICA1, IFT20, IL23A, IPO4, ISYNA1, ITGB1BP1, IYD, JOSD2, KRTCAP2, LARS1, LMAN1, LMAN2, LRRC59, MAGT1, MAN1B1, MANF, MBL2, MBNL2, MCFD2, METTL9, MGAT2, MLEC, MLX, MOGS, MORF4L2, MOSPD3, MRPS18B, MTMR14, NAA38, NANS, NARS1, NAT9, NOMO1, NOP16, NUBP2, NUCB2, NUPR1, NUS1, ORMDL2, OSBP, OSTC, OXNAD1, P3H1, P4HB, PAPSS1, PCK2, PDIA3, PDIA4, PELO, PEX2, PHGDH, PLAA, PLEKHA1, PLPP5, PMM2, POGLUT2, POLR3D, PPA1, PPIB, PPIL3, PREB, PRKCZ, PRRC1, PSMD4, PSMD8, PSPH, PTGR1, PYCR1, RAB2A, RAB6A, RANBP2, RBM42, RETREG3, RNF181, RPN2, RWDD4, SAR1A, SARAF, SCAMP4, SCFD1, SDF2L1, SEC11A, SEC11C, SEC13, SEC22B, SEC23B, SEC24D, SEC61A1, SEC61B, SEL1L, SELENOS, SEMA3C, SERP1, SF3B5, SGK2, SLC30A5, SLC30A7, SLC35B1, SLC35B4, SLC35E1, SLC38A10, SLC39A10, SLC39A14, SLC39A7, SLC3A2, SND1, SPCS2, SRM, SRP19, SRP54, SRP68, SRP72, SRP9, SRPRA, SRPRB, SSR1, SSR2, SSR3, SSR4, SSU72, STT3B, STX18, STX5, SUGT1, SURF4, SWSAP1, SYVN1, TARS1, TBCB, TCF25, TES, TFG, TMED10, TMED2, TMED3, TMED7, TMED9, TMEM184C, TMEM214, TMEM39A, TMEM41B, TMEM50B, TMEM97, TOMM40, TPP2, TRABD, TRIB3, TRMT61A, TSLIG3A, TXNDC11, UAP1, UBA5, UBE2G2, UBE2J1, UBFD1, UBXN4, UFC1, UFL1, UFM1, UFSP2, UGGT1, UMPS, UNG, USO1, USP1, VLDLR, WARS1, XPOT, YARS1, YIF1A, YIPF5, ZC3H7A

Column: s12918-014-0093-3-S1.xlsx-Sheet1-Topic11
Caption: loss and maximum likelihood approach in a space of the number of topics between **1**  Additional file 1: Table S1Top 300 genes that represent each topic  Click here for file
Genes (277): AASS, ABCG8, ACLY, ACO2, ACSL3, ADAMTS7, ADH4, AGPAT2, AHCY, AKR7A3, ALAD, ANKRD46, AQP8, ARG1, ARL6IP1, ASL, ASNS, ASPG, ASS1, ATL2, ATP1B1, AVPR1A, BAAT, BBOX1, BDH1, BMF, BPNT1, CARHSP1, CARS1, CBS, CCND1, CDC37L1, CDH1, CDH2, CGNL1, CHUK, CIAPIN1, CLDN2, CNN3, COBL, COMT, COQ8A, CPS1, CPT2, CRIP2, CRYL1, CTPS1, CTSC, CXCL12, CYP1A1, CYP1A2, CYP51A1, CYP7A1, CYP8B1, DBP, DBT, DCAF13, DHCR7, DHDDS, DHRS3, DNAJC30, DPYS, DST, ECH1, EDEM1, EMC6, EXOSC5, FABP7, FADS1, FADS2, FAM89A, FCHSD2, FDFT1, FGF21, FH, FITM2, FKBP5, FLAD1, FMO3, FUS, GADD45B, GADD45G, GALM, GAS2, GAS6, GBP2, GCK, GCLC, GCLM, GK, GLS2, GMPS, GOT1, GPCPD1, GPRC5C, GPT, GSAP, GYS2, H3-3B, HACL1, HAGH, HAL, HAMP, HAO2, HCCS, HDHD3, HELLS, HES6, HMGCS1, HSD17B12, HSD17B2, IDH3A, IDH3G, IDI1, IER3, IGFALS, IRF6, ITPR1, KGD4, KLC4, KLKB1, KMO, LAP3, LASP1, LGALS8, LGALS9, LGALSL, LIMS2, LIN7A, LRAT, LSR, MAGED1, MARCKSL1, MAT1A, MBL2, MBNL2, MBNL3, MCM4, MCM6, MCRIP2, MDFIC, MDH1, MGAT4B, MKNK2, MLX, MOSPD3, MRPL47, MSMO1, MTMR7, MTPN, MYO1B, NADK2, NAT8, NDST1, NDUFAF4, NFE2, NFIB, NHERF1, NNMT, NOCT, NR0B2, NR1I2, NSDHL, NT5E, NUCKS1, NUDT4, OAZ2, P2RX7, PARP14, PCSK6, PCSK9, PDHB, PDLIM1, PEX11A, PEX14, PEX16, PFKFB1, PHGDH, PHTF2, PLA2G12A, PLEKHB1, PLPBP, PLXNB2, PMM1, PNPLA2, PNPLA7, POLG2, POR, PPCS, PPDPF, PPFIBP2, PPIF, PPM1K, PPP1R3C, PPTC7, PRODH, PSAT1, PSMC5, PSMD9, PSPC1, PTDSS2, PTGER3, PTGIS, PTPN21, PTPRF, PXYLP1, RAB30, RALGPS2, RARRES1, RB1, RBM3, RCBTB2, RETREG1, RNF141, SCAP, SCLY, SDS, SERPINA7, SERPINB9, SGK1, SH2D4A, SH3GL3, SLC16A10, SLC17A2, SLC19A2, SLC22A23, SLC22A5, SLC25A1, SLC25A15, SLC25A22, SLC38A2, SLC49A4, SLC6A9, SLC7A2, SLCO2A1, SLIT1, SMAGP, SNX11, SNX24, SQLE, SREBF1, SREBF2, SRXN1, ST3GAL6, STAC3, STAT3, SULT1A1, SULT1B1, TBC1D15, TC2N, TCEA3, TFRC, TGM2, TIMM10, TIMM17A, TIMM21, TIMM9, TMCC3, TMED5, TMEM140, TMEM38B, TMEM86A, TNFAIP1, TOMM20, TOMM40, TOMM5, TP53I13, UBAC1, UBE2G2, UGDH, UGP2, VEPH1, WASL, WSB1, XBP1, XIAP, ZFPM1

Column: s12918-014-0093-3-S1.xlsx-Sheet1-Topic12
Caption: loss and maximum likelihood approach in a space of the number of topics between **1**  Additional file 1: Table S1Top 300 genes that represent each topic  Click here for file
Genes (273): AASS, ABLIM3, ABTB2, ACER2, ACLY, ACOT12, ACSM5, ADIPOR2, AGPAT2, AHR, ALDH1A1, ANKRD33B, AQP8, ARG1, ARHGAP24, ARHGEF19, ARL4A, ARL8B, ASL, ATL2, ATP1B1, ATP6V0E1, AZIN1, B4GALNT1, BAIAP2L1, BCAR1, BCL3, BMF, BTG1, BTG2, CALD1, CCN2, CDH1, CDK2AP2, CDKN1A, CEBPB, CFAP20, CHKA, CIDEC, CLDN2, COBL, COMT, COQ10B, CPT1A, CPT2, CSNK1D, CXCL1, CXCL11, CXCL12, CYP17A1, CYP1A1, CYP26A1, CYP27A1, CYP4B1, CYP7A1, CYP8B1, DBP, DCAF13, DDHD1, DEPDC7, DEXI, DHCR7, DHRS7, DNAJB9, DNAJC12, EDC3, EDEM1, EEPD1, EFNA1, ENC1, EVA1A, FAHD1, FAM180A, FAM20C, FDFT1, FKBP4, FKBP5, FMO3, FOXO1, G0S2, G6PC1, GADD45A, GADD45B, GADD45G, GCK, GCLC, GJA4, GOT1, GPAM, GPR146, GPSM2, GSAP, H6PD, HACL1, HAMP, HDHD3, HELLS, HELZ2, HERPUD1, HES1, HES6, HJV, HMGCR, HMGCS1, HSPA1B, HYCC2, ID2, ID4, IDI1, IGFALS, IGFBP1, IL17RA, IL6R, INPP5F, INSIG2, IRF6, IRGM, IRS2, IRX1, ITPR1, JUNB, KANK1, KLF10, KLF13, KLF15, KLF9, L1CAM, LIMS2, LIN7A, LITAF, LMCD1, LPAR6, MAB21L3, MAFB, MAP7D1, MAPKAPK2, MARS2, MAT1A, MBNL2, MCM10, ME1, MEIS1, MFSD2A, MID1IP1, MKNK2, MSMO1, MTMR7, MTSS1, MYO1B, N4BP2L1, NAMPT, NFE2, NFE2L2, NFKBIZ, NNMT, NOCT, NR0B2, NR1D1, NR1H4, NR1I2, NSDHL, NT5E, NUDT4, NUPR1, OAF, OMD, OSBPL11, OSGIN1, OTUB2, PACSIN3, PALD1, PALMD, PCP4L1, PCSK9, PDK4, PFKFB1, PGPEP1, PGRMC2, PHLDA3, PHYH, PIGU, PIM3, PKDCC, PLA2G12A, PLIN2, PNPLA2, PNPLA7, POLG2, POR, PPARA, PPARGC1A, PPARGC1B, PPCS, PPFIBP2, PPP1R3B, PPP1R3C, PPTC7, PRKAB1, PRKD3, PXMP4, RAB30, RAB38, RAPGEF4, RAPGEF5, RASSF3, RB1, RBM3, RBM47, RCBTB2, RETREG1, RETSAT, RHOB, RHOBTB1, RPRM, RTP3, RTP4, S1PR1, SAR1B, SCLY, SDC4, SDS, SGK2, SGMS1, SH3BP5, SHLD2, SIGMAR1, SLC16A10, SLC19A2, SLC20A1, SLC25A15, SLC25A22, SLC25A25, SLC25A29, SLC25A33, SLC37A4, SLC38A2, SLC43A1, SLC49A4, SLC7A2, SPHK2, SPRYD7, SREBF1, SRSF4, ST3GAL6, STARD13, STAT3, STX2, SVIL, TAT, TCF7L2, TDO2, TENT2, TENT5A, TJP2, TLE1, TMCC3, TMEM106B, TMEM38B, TPST2, TRIB1, TRIB3, TRIM5, TSKU, TUBA4A, TUBB2A, UBALD1, UBE2G2, USP2, VCAM1, WASL, XIAP, ZFP36L1, ZNRF2

Column: s12918-014-0093-3-S1.xlsx-Sheet1-Topic13
Caption: loss and maximum likelihood approach in a space of the number of topics between **1**  Additional file 1: Table S1Top 300 genes that represent each topic  Click here for file
Genes (274): ABLIM3, ADPRS, AEN, AIMP2, AKAP8, AKIRIN1, ANKRD49, APEX1, ARF6, ARL4A, ASNSD1, ATF1, ATF3, ATF4, ATG16L1, ATP6V1B2, B3GNT2, BAG3, BAG5, BAZ1A, BLOC1S4, BRIX1, BTAF1, BTG2, BTG3, CCDC86, CCL2, CCNG1, CCNL1, CDK7, CDK9, CEBPZ, CHAC1, CIAPIN1, CINP, CLP1, CPEB2, CRCP, CSTF2T, CTPS1, CXCL10, DBR1, DDIT3, DDX18, DDX20, DDX24, DDX5, DHX15, DR1, DUSP16, DUSP5, EAF1, EBNA1BP2, EIF1, EIF1AD, EIF1B, EIF2B1, EIF2B3, EIF2B4, EIF3A, EIF3D, EMC6, ENC1, EPHA2, ESF1, ETS2, FAT1, FBXO30, FEM1C, FGF21, FNTA, FOXJ3, GADD45A, GAR1, GDF15, GFER, GNL2, GNL3, GPATCH4, GSTM3, GSTT2, GTF2H1, HEATR1, HMOX1, HNRNPAB, HNRNPDL, HSPA1B, HSPB8, IER2, IER3, IGFBP1, IMP3, IWS1, JMJD6, JUN, JUND, KCTD6, KLF10, KLF6, KRR1, KTI12, LAMTOR3, LIMK2, LMO4, LRRC47, LTV1, LUC7L, LYAR, MAFF, MAFK, MAGOH, MAK16, MAPK6, MARS2, MDM2, MEX3C, MPHOSPH10, MRPL47, MYC, N4BP2L2, NAA15, NARS1, NCDN, NCK1, NDUFAF4, NFE2L2, NIFK, NIP7, NKRF, NMD3, NOB1, NOC4L, NOCT, NOL6, NOL8, NOL9, NOLC1, NOP14, NOP16, NOP56, NOP58, NTMT1, NUFIP1, NUP153, NUP54, NUPR1, NXT1, OSGIN1, OTUD1, PAK1IP1, PAXBP1, PDRG1, PELO, PES1, PGAM5, PHAX, PHF23, PHLDA3, PHOSPHO2, PLEKHA1, PLIN2, PLK2, PNO1, POLR1B, POLR1C, POLR1D, POLR1E, POLR1F, POLR2D, POLR3D, PPAT, PPP1R10, PPP1R15A, PPP1R8, PPP2R2D, PPRC1, PRMT5, PTPN21, PUS3, PVR, RAB30, RABGGTB, RAD17, RARS1, RASSF1, RBM17, RBM34, RCAN1, RHOB, RIOK1, RIOK2, RIOK3, RND3, RNF103, RNF138, RNF146, RNF4, RNMT, RNPS1, RORA, RPF2, RPL7L1, RPP38, RPUSD2, RRAGA, RRN3, RRP15, RSL24D1, SELENOS, SERTAD1, SFPQ, SLC20A1, SLC38A2, SMN1, SMOX, SRFBP1, SRM, SRSF2, SRSF6, SRXN1, STBD1, STK17B, STRAP, TAF1D, TBPL1, TCERG1, TDG, TERF2IP, TGIF1, TGS1, THOC1, THUMPD3, TIMCC, TIMM9, TMEM11, TMEM115, TMEM185B, TNFAIP1, TNFRSF12A, TOMM20, TRIB3, TRIM27, TRMT10C, TRMT6, TRMT61A, TSLIG3A, TTPAL, TUBB6, TXNRD1, UBALD1, UBE2G2, UBE2J2, UPF3B, USP10, USP36, USPL1, UTP14A, UTP25, UTP3, UTP4, VCPIP1, WDR3, WDR43, WDR74, WDR75, WDR77, WSB1, YAE1, YARS1, YTHDC1, YTHDF2, ZFAND2A, ZFAND5, ZNF276
